Source: Rummagene, which extracts columns of genes from supplementary tables. Genes are given as human symbols even where the study used another organism, and not in the table's order.

Genes (20): ADIPOQ, ANKRD40CL, ANKS4B, CACNG7, CGB8, CHRNA9, HRH3, ITLN1, KCNA1, KLK3, LRRC38, MS4A8, MYBPH, PRL, RTL9, SEMG1, SEMG2, SLC26A3, SPRR2G, TCAP
Column: tau-15-08-295-supplementary.pdf-3-Gene

Paper: PMC13561746
